Source: Rummagene, which extracts columns of genes from supplementary tables. Genes are given as human symbols even where the study used another organism, and not in the table's order.

Genes (10): APOE C1QA C1QB C1QC CCR1 CD163 MS4A4A SIGLEC1 STAB1 VSIG4
Column: fcvm-09-907665.nxml--Unnamed_0
Caption: Based on the PPI network, we identified 10 genes with the highest connectivity degree **(Table 5**)  Top ten hub genes with higher degree of connectivityC1QAC1QBC1QCCD163SIGLEC1APOEMS4A4AVSIG4CCR1STAB1

Paper: PMC9433720
